Paper: PMC7139525
Source: Rummagene, which extracts columns of genes from supplementary tables. Genes are given as human symbols even where the study used another organism, and not in the table's order.

Column: cancers-12-00531.nxml--Target_Protein
Caption: as described [23]. Membranes were blotted with the primary antibody at the indicated dilutions (**Table 1**)  List of antibodies employed in this studyα-Tubulin *ARL2BUB3CCNE1Cyclophilin B *DSN1GARSGARTγH2AXNUF2PIGSRPA32/RPA2SHMT2SKP1SPC24Anti-Rabbit HRPAnti-Mouse HRPAnti-Rabbit AlexFluor488Anti-Mouse Cy3
Genes (10): SKP1, BUB3, SHMT2, DSN1, NUF2, PIGS, ARL2, CCNE1, GART, SPC24
